Source: Rummagene, which extracts columns of genes from supplementary tables. Genes are given as human symbols even where the study used another organism, and not in the table's order.

Genes (1654): AARS2 ABCA6 ABCB1 ABCC2 ABHD15 ABI3 ABL2 ABLIM3 ACE ACER3 ACOT2 ACSL1 ACSL4 ACSS2 ACTR5 ACVR1B ACVR1C ACVR2A ACYP1 ADA ADA2 ADAM22 ADAM9 ADAMTS1 ADAMTS5 ADAMTSL5 ADAP2 ADCK2 ADCY3 ADCY6 ADCY9 ADD3 ADGRA2 ADGRB1 ADGRB2 ADGRD1 ADGRE1 ADGRG1 ADGRG3 ADGRV1 ADHFE1 ADISSP ADORA2A ADORA3 ADSS1 AEN AFG2A AGAP1 AGAP3 AGAP9 AGFG1 AGFG2 AGK AGTRAP AHNAK AHR AIFM3 AIG1 AIRIM AJM1 AJUBA AK9 AKAP5 AKIP1 ALAS1 ALCAM ALDH1A1 ALDH1L2 ALKBH8 ALOX12 ALOX5 ALOX5AP ALPL AMOT AMOTL1 ANG ANGEL1 ANKRD22 ANKRD33B ANKRD34B ANKRD36 ANKRD55 ANKS1A ANO10 ANO2 ANO5 ANXA3 APBA1 APBB2 APMAP APOL3 APP AR ARG2 ARHGAP18 ARHGAP22 ARHGAP24 ARHGAP42 ARHGAP6 ARHGEF10L ARHGEF17 ARID5A ARK2C ARL14EP ARL4C ARL6IP5 ARL8A ARLN ARMC12 ARMH1 ARPC5 ARPIN ARRDC4 ARVCF ASAP2 ASB13 ASCL2 ASF1A ASGR1 ASPG ASPH ASTN2 ATL1 ATP11A ATP11B ATP2B1 ATP6V1C1 ATP8B4 ATP9A AVPI1 AVPR1A AZI2 B3GALT2 B3GAT1 B3GNT2 B3GNT5 B3GNT7 B3GNT8 B4GALT4 B4GALT5 BAHCC1 BAIAP2 BAIAP2L2 BASP1 BATF BAZ1A BBS1 BCL2A1 BCL3 BCL6 BEX3 BICDL1 BIN1 BIVM BLOC1S1 BLVRA BMERB1 BMPR1A BMX BNC2 BNIP1 BNIP2 BOD1 BOK BOP1 BPI BTBD19 BZW2 C11orf91 C17orf113 C19orf38 C19orf84 C1GALT1C1 C1orf159 C1orf21 C1orf226 C1orf54 C20orf96 C21orf91 C3AR1 C3orf70 C4B C4orf50 C5orf63 CA4 CA8 CAB39 CACFD1 CACNA2D2 CACNA2D3 CACNB1 CACNB3 CALD1 CALHM2 CAMK2D CAMK2N1 CAMSAP3 CAP1 CAPN12 CARD6 CARD9 CARMIL3 CASS4 CAV2 CAVIN2 CCDC102A CCDC14 CCDC180 CCDC28B CCDC6 CCDC68 CCDC86 CCDC88A CCIN CCNA1 CCND3 CCR5 CD151 CD160 CD177 CD1A CD2 CD209 CD24 CD244 CD247 CD274 CD300E CD300LB CD300LF CD33 CD4 CD52 CD53 CD55 CD59 CD63 CD70 CD81 CD82 CD86 CD8A CD9 CDADC1 CDC123 CDC14B CDC25B CDC42EP1 CDC42EP3 CDH23 CDHR1 CDHR3 CDK2AP1 CDKN1C CDKN2A CDR2L CEACAM1 CEACAM4 CEBPB CEBPD CEBPE CEL CELA1 CELSR2 CEP126 CEP78 CETP CFD CFL1 CGAS CHCHD7 CHD7 CHDH CHID1 CHIT1 CHKA CHMP4C CHMP5 CHN1 CHN2 CHRNA2 CHST10 CIMAP2 CIROZ CISH CKAP4 CLCN5 CLDN23 CLDN5 CLDN7 CLDN9 CLEC10A CLEC11A CLEC1B CLEC2L CLEC4D CLEC4E CLEC4F CLEC4G CLEC5A CLIC3 CLIC5 CLIP4 CLMN CLSTN1 CLU CMKLR1 CMTM4 CMTM5 CMYA5 CNN3 CNTNAP1 COA4 COCH COL17A1 COL6A1 COL6A3 COL7A1 COLGALT2 COPRS COPZ2 COQ8B CORO2A CORO6 CPA3 CPAMD8 CPD CPED1 CPNE5 CPNE8 CPOX CPVL CR1 CRACD CRHBP CRHR2 CRIM1 CRIP1 CRIP2 CRTAP CRYBG3 CRYGS CSAD CSF1R CSF3R CSGALNACT1 CSGALNACT2 CSMD1 CST3 CST7 CTDSPL CTF1 CTNND1 CTSA CTSE CTTN CTTNBP2NL CX3CR1 CXCL16 CXCL2 CXCR3 CXCR6 CYB561 CYB5A CYB5R5 CYFIP1 CYGB CYP19A1 CYP26C1 CYP2S1 CYP4F22 DAAM2 DACH1 DAGLA DCBLD1 DCP1B DCUN1D3 DDAH2 DDIAS DDX47 DDX54 DENND2C DENND6B DGCR6L DGCR8 DGKI DGKK DHCR7 DHODH DHRS4 DHRS4L2 DHRS9 DHX32 DHX57 DICER1 DIPK1B DLG3 DLG5 DLL1 DMRTC2 DNAH10 DNAI2 DNAJC10 DNAJC11 DNAJC13 DNAJC30 DNASE2 DNLZ DNM3 DNPEP DOCK10 DOCK3 DOCK7 DOHH DOK2 DOK6 DPF3 DPH1 DPH6 DPP4 DPP7 DPYSL2 DRAM1 DRC10 DRC2 DRC9 DSC1 DST DTHD1 DTNA DTYMK DUS3L DUSP1 DUSP10 DUSP16 DUSP3 DUSP6 DUSP7 DYNC1I1 DYNC2H1 DYNLT5 DYSF DYTN E2F3 EBF4 ECHDC3 ECI2 EEF2KMT EEFSEC EFNB1 EGF EGFL7 EHD2 EHD3 EIF2AK4 EIF3B EIF4G3 ELMO2 ELOVL7 EMILIN1 EMILIN2 EML4 ENDOG ENG ENPEP ENPP3 ENPP5 ENTPD6 EOMES EPAS1 EPB41L2 EPB41L3 EPHB2 EPHB3 EPHX1 EPS8 ERBB2 ERCC1 ERCC2 ERCC8 EREG ERI1 ERLIN1 ERRFI1 ESAM ETS2 EVC EVC2 EXOC3L2 EXOC6 EXOC6B EXOSC4 F13A1 F2R F2RL3 F3 FABP5 FAHD2A FAHD2B FAM110B FAM135A FAM151B FAM177B FAM234B FAM50B FAN1 FAR2 FARS2 FASLG FBN1 FBXO41 FBXW2 FCER1A FCER1G FCRL6 FERMT2 FERMT3 FES FEZ1 FFAR3 FFAR4 FGD2 FGD4 FGD6 FGFBP2 FGFRL1 FGR FHIP1B FIG4 FIGNL2 FKBP5 FLOT1 FLOT2 FMNL2 FMO4 FNDC3A FNDC3B FOLR2 FOXC1 FPR1 FPR2 FPR3 FRMPD3 FSTL1 FSTL4 FTCDNL1 FTO FUCA1 FUOM FXN FXYD2 FXYD6 FYN G6PD GADD45B GALNT2 GALNT6 GAS2L1 GAS7 GATA3 GBA1 GBE1 GCA GCKR GCNT2 GFRA2 GGACT GGT1 GGT5 GIMAP7 GIPC3 GK GLDN GLOD4 GM2A GNA12 GNA15 GNAQ GNAZ GNG10 GNG11 GNGT2 GNLY GNS GOLGA7B GOT1 GP1BA GP5 GP6 GP9 GPBAR1 GPC5 GPI GPNMB GPR137B GPR141 GPR15 GPR160 GPR162 GPR174 GPR18 GPR20 GPR25 GPR27 GPR42 GPR55 GPR68 GPR84 GPR88 GRAMD1A GRAMD2B GRB10 GRB14 GRIN2D GRINA GSN GSR GSTA4 GSTP1 GUCY1A1 GUCY1B1 GYG1 GZMA GZMH GZMK GZMM H1-10 H1-3 H4C5 H6PD HACL2 HAMP HCN2 HDAC9 HDDC2 HDX HEATR9 HEG1 HFE HGF HGH1 HHAT HIF1A HIP1 HIPK2 HIVEP3 HK3 HLA-DPA1 HLA-DPB1 HLA-DQA2 HMGB2 HMGN3 HNMT HOXA1 HOXB2 HOXC4 HP HPD HRH2 HSD17B12 HSD3B7 HSPBP1 HTR7 HVCN1 IBA57 ICAM1 IDH2 IDH3A IDI1 IDNK IDUA IER3 IFFO2 IFITM1 IGF2BP3 IGSF9B IL12RB2 IL17RC IL18R1 IL18RAP IL1R2 IL1RAP IL1RN IL22RA2 IL27 IL27RA IL2RA IL2RB IL32 IL33R IL3RA IL4I1 IMMP2L INHBA INMT INPP4B INPP5A INSIG2 IRAK1BP1 IRAK2 IRAK3 IRF2BPL IRS2 ISOC1 ITGA2 ITGA2B ITGA4 ITGA7 ITGAM ITGB3 ITGB4 ITGB5 ITIH4 ITPKC ITPRIPL1 IVNS1ABP JAG2 JAK3 JAKMIP1 JAKMIP2 JAM3 JDP2 JMY JPH4 KAT14 KBTBD12 KBTBD6 KBTBD7 KCNC3 KCND1 KCNE1 KCNG2 KCNH7 KCNJ2 KCNMB1 KCTD1 KCTD15 KCTD17 KDM2B KIAA1549 KIF18B KIF19 KIF1B KIF21A KL KLF11 KLF4 KLF5 KLF7 KLF9 KLHDC4 KLHL2 KLHL8 KLRB1 KLRC1 KLRC2 KLRC3 KLRC4 KLRC4-KLRK1 KLRD1 KLRF1 KLRG1 KLRK1 KMO KNDC1 KREMEN1 KRT7 KSR1 KYNU L3MBTL4 LAGE3 LAIR1 LAMA2 LAP3 LAPTM4B LAS1L LAT LATS2 LCN2 LDB2 LDHA LDHD LGALS2 LGR4 LGR6 LHFPL6 LHX4 LIG4 LILRA5 LILRA6 LIMA1 LIMD1 LIMK2 LIMS1 LIPT1 LLGL2 LMTK2 LOC102723475 LPAR6 LPCAT2 LRG1 LRP1 LRPAP1 LRPPRC LRRC75A LRRC75B LRRN1 LSM4 LTB4R LTBP1 LTBP4 LTF LURAP1L LY6G6F LY86 LYNX1 LYRM1 LZTFL1 LZTS1 MACIR MAF MAL MANEAL MANSC1 MAOB MAP10 MAP1A MAP2K6 MAP3K14 MAP4K1 MAPK14 MAPKAPK2 MAST4 MATK MB21D2 MBLAC2 MBNL2 MCAM MCCC2 MCEMP1 MCF2 MCF2L2 MCM3 MCM5 MCOLN2 MCOLN3 MCTP2 MCUB MDFIC ME3 MECOM MED12L MEF2C MERTK MEST METTL8 METTL9 MFAP3 MFAP3L MFSD2A MGAM MGLL MGST3 MICAL3 MID2 MIER2 MILR1 MIS18A MISP3 MKNK1 MKS1 MLKL MLLT1 MLXIP MMADHC MMD MMP17 MMP25 MMP27 MMP8 MMP9 MMRN1 MNAT1 MORN2 MORN3 MPEG1 MPIG6B MPL MPZ MREG MRM1 MRM2 MRM3 MROH6 MRPL14 MRPL37 MRPS12 MRPS2 MRPS9 MS4A14 MS4A4A MS4A4E MS4A7 MSR1 MSRB1 MSRB2 MSRB3 MTAP MTCL2 MTERF3 MTF1 MTHFD1 MTMR11 MTPAP MTSS1 MTUS1 MUC1 MXD3 MXD4 MYBL1 MYBPHL MYCL MYCT1 MYL12A MYL9 MYLK MYO10 MYO1E MYO6 MYO7A MYOM1 MYRF MYRFL N4BP1 NAAA NAGA NAGPA NAIP NANP NAV3 NBN NCALD NCAM1 NCEH1 NCK2 NCKAP1 NCOA7 NCR3 NDRG2 NDST1 NDST2 NDUFA12 NDUFAF2 NECTIN2 NEDD4 NEFH NEFL NEGR1 NEK2 NEK3 NEU3 NEURL1 NEURL3 NEXN NFATC2 NFE2L3 NFIB NFIL3 NFKBIA NHS NHSL1 NID2 NIPAL2 NKX6-3 NLN NLRC3 NLRC4 NMUR1 NOPCHAP1 NOS1AP NOXA1 NPDC1 NPIPA1 NPTN NPTXR NR1D1 NR2C2AP NR4A1 NRCAM NRG1 NRGN NRN1 NRP2 NRROS NRXN1 NRXN2 NSG1 NSMF NSUN7 NT5DC4 NT5M NTHL1 NTNG2 NTSR1 NUBPL NUCB1 NUDT13 NUDT14 NUDT5 NUDT6 NUFIP1 NUP88 NYNRIN OAF OLAH OLFM4 OLFML2A OLFML2B OMG OPLAH OR52B2 OR52N1 OR52N5 OR6K3 ORAI1 OSBPL3 OSBPL5 OSCAR OSM OTUD1 OXCT1 OXER1 P2RX1 P2RX7 PACSIN1 PADI2 PADI4 PAG1 PAK1IP1 PAPLN PAPSS1 PARD3 PARP10 PC PCCA PCDH12 PCGF3 PCID2 PCNX2 PCSK5 PCSK6 PCSK9 PCYT1A PDCD1 PDE3A PDE4D PDE5A PDGFA PDGFC PDGFRA PDGFRB PDK4 PDLIM1 PDSS1 PDZD4 PEA15 PEAK3 PECR PEMT PEPD PER2 PEX10 PEX11G PF4 PFDN4 PFKFB1 PFKFB2 PFKFB3 PFKFB4 PGAP3 PGD PGK1 PGRMC1 PGS1 PHACTR2 PHC2 PHETA1 PHLDB2 PHOSPHO1 PHPT1 PI4K2A PID1 PIEZO1 PIGW PIK3AP1 PIK3CB PIM3 PKD1 PKHD1L1 PKM PKP2 PLA2G7 PLAAT3 PLAC8 PLBD2 PLCB1 PLCB4 PLCXD2 PLD4 PLEKHA5 PLEKHA6 PLEKHF1 PLEKHG1 PLIN3 PLIN5 PLK3 PLOD1 PLOD2 PLP2 PLPP7 PLSCR1 PLSCR3 PLXNB2 PLXNB3 PLXND1 PMAIP1 PMVK PNMA3 PNO1 PNPLA1 PNPLA6 PNPO PODN POGLUT3 POLR3E POMZP3 PON2 POP5 POR POU2F2 PPARGC1B PPBP PPFIA4 PPM1M PPM1N PPP1R14A PPP2R2B PPP4R2 PPP5C PPT2 PRDM5 PRF1 PRKAR1B PRKAR2A PRKAR2B PRKCE PRKCH PRKG1 PRKG2 PRLR PRMT6 PROS1 PRR5 PRRG1 PRSS23 PRTFDC1 PSTK PSTPIP2 PTAFR PTCRA PTGDR PTGDS PTGES3L PTGR1 PTGS1 PTPN1 PTPN12 PTPN13 PTPN4 PTPRM PTPRO PTRH1 PUS3 PXYLP1 PYHIN1 QDPR QPRT QSER1 QSOX1 QTMAN RAB20 RAB27A RAB27B RAB31 RAB32 RAB3C RAB43 RAB5IF RABGEF1 RAC2 RADX RAI1 RALB RALGAPA2 RALGDS RAP1GAP RAPGEF4 RASAL2 RASGEF1A RASSF4 RBM47 RBMS1 RBMS2 RBPMS2 RCHY1 RDM1 RET RETN RFC3 RFPL2 RFTN1 RGL4 RGPD1 RGS12 RHBDD2 RHBDF2 RHOBTB1 RHOG RIBC1 RILPL1 RIMBP3 RIN1 RIN2 RITA1 RMDN3 RNASEH2B RNF125 RNF144B RNF2 RNF207 RNF208 RNF26 RORA RORC RPA4 RPS6KA4 RPTOR RPUSD2 RRAS2 RTKN RTL5 RTL6 RTN1 RUFY1 RUFY3 RUNX1 RUNX3 RUSC2 RUSF1 RYR1 S100A10 S100A12 S100A8 S100A9 S100P S1PR2 S1PR3 S1PR5 SAMD14 SAMD15 SAMD3 SAMD4A SAMSN1 SAMTOR SARM1 SASH1 SBK1 SCD5 SCIMP SCN4B SCN5A SCN8A SCPEP1 SCRG1 SDC3 SDHAF3 SEC14L5 SEC24A SEC61A2 SELL SELP SEMA3A SEMA4A SEMA6B SEPTIN10 SEPTIN4 SEPTIN8 SERPINA1 SERPINB1 SERPINB10 SERPINE1 SERPINE2 SERPINI2 SESN2 SEZ6L SF3B3 SFXN1 SGCB SGSH SGSM1 SH2D1A SH2D1B SH2D2A SH3BGRL2 SH3BP5 SH3TC1 SHOC1 SHOX2 SHQ1 SHTN1 SIAE SIDT2 SIGIRR SIGLEC10 SIGLEC9 SIK2 SIPA1L2 SIRPA SIRT5 SKAP1 SLA SLC12A7 SLC14A2 SLC18A2 SLC1A3 SLC24A3 SLC25A42 SLC26A6 SLC26A8 SLC27A1 SLC28A3 SLC29A3 SLC2A3 SLC2A8 SLC2A9 SLC31A2 SLC35D3 SLC37A2 SLC38A2 SLC38A6 SLC38A7 SLC39A8 SLC44A1 SLC46A1 SLC46A2 SLC4A3 SLC4A4 SLC4A7 SLC4A8 SLC51A SLC66A3 SLC6A19 SLC6A4 SLC71A2 SLC8A3 SLC9B2 SLCO4A1 SLCO4C1 SLFN12L SLITRK4 SMAP2 SMARCAD1 SMARCD3 SMIM3 SMIM30 SMIM35 SMPDL3A SNRPN SNX20 SNX30 SNX33 SNX8 SOCS1 SOCS3 SOCS5 SOCS6 SORCS2 SORT1 SOX13 SPA17 SPAG6 SPAG8 SPARC SPATA20 SPATC1 SPECC1L SPIN3 SPIN4 SPINK8 SPINT1 SPN SPOCD1 SPON2 SPRED1 SPRY1 SPTLC2 SPX SQOR SRGN SSBP3 SSBP4 SSH2 SSRP1 ST18 ST3GAL3 ST3GAL5 ST6GALNAC3 ST6GALNAC6 STAB1 STAC STIMATE STIMATE-MUSTN1 STK3 STK39 STN1 STON2 STXBP2 SUCNR1 SULF2 SUSD3 SYCP2 SYNE1 SYNGR1 SYNJ2BP SYT17 SYTL2 SYTL4 TAAR1 TAF7 TAFA2 TAGLN TARBP1 TAX1BP3 TBC1D12 TBC1D13 TBC1D14 TBC1D19 TBC1D4 TBC1D8 TBC1D9 TBKBP1 TBX20 TBX21 TBXA2R TCEAL9 TCN1 TCTN1 TCTN3 TDRD9 TDRP TEDC1 TENM4 TFF3 TFPI TGFB1I1 TGFBI TGFBR1 TGFBR2 TGFBR3 THBS1 THEM6 THG1L THRB THUMPD2 TIAM1 TIFA TIFAB TIGIT TIMM13 TIMM23 TIMM44 TIMP1 TIMP4 TIPARP TLE1 TLN1 TLR2 TLR4 TLR5 TLR7 TMC4 TMED8 TMEM120A TMEM169 TMEM176B TMEM177 TMEM185B TMEM200A TMEM201 TMEM40 TMEM51 TMEM86A TMEM8B TMEM92 TMOD3 TNFAIP3 TNFRSF11A TNFRSF18 TNFRSF21 TNFSF4 TNS3 TOGARAM2 TOR1B TP53 TP53I13 TP53I3 TPCN1 TPK1 TPM4 TPPP3 TPRG1 TPST1 TRAFD1 TRAPPC5 TREML1 TREML2 TRIB1 TRIM16 TRIM22 TRIM25 TRIM40 TRIM59 TRIM7 TRIT1 TRMT5 TRPC1 TRPC6 TRPM2 TSEN54 TSHZ3 TSPAN14 TSPAN2 TSPAN33 TSPAN4 TSPAN7 TSPAN9 TSPO TTC16 TTC22 TTC39C TTC7B TTYH2 TUBA4A TUBB1 TUBGCP5 TULP3 TWSG1 TXNDC2 TYW5 UBE2E2 UBE2J1 UBFD1 UCK2 UGCG ULK2 UMPS UNG UPK3A UPP1 UROS USP13 USP28 USP40 USP46 USP5 UST VAMP3 VAV2 VCL VEGFC VNN1 VPS45 VPS9D1 VSIG8 VSTM1 VWA5A VWF VXN WASF3 WDR17 WDR18 WDR49 WDR81 WDR86 WDR90 WFDC1 WHRN WIPI1 WNK2 WNT10A WNT2B WSB1 XBP1 XCL1 XCL2 XCR1 XIRP2 XRCC3 XRN1 XYLT1 YIF1A ZAP70 ZBTB16 ZBTB46 ZC2HC1A ZC3H11A ZC3H3 ZDHHC1 ZDHHC14 ZDHHC19 ZDHHC20 ZFHX3 ZFP64 ZFP69B ZFYVE28 ZG16B ZNF185 ZNF19 ZNF280B ZNF287 ZNF300 ZNF304 ZNF385A ZNF416 ZNF433 ZNF438 ZNF443 ZNF445 ZNF462 ZNF469 ZNF483 ZNF503 ZNF514 ZNF584 ZNF683 ZNF689 ZNF697 ZNF703 ZNF74 ZNF783 ZNF785 ZNF799 ZNHIT6 ZSCAN20
Column: Table_1.xlsx-Sheet1-ID
Caption: displayed in Figure 2 . A complete list of differentially expressed transcripts is in **Supplementary Table 1**  Click here for additional data file

Paper: PMC8517409
